Source: Rummagene, which extracts columns of genes from supplementary tables. Genes are given as human symbols even where the study used another organism, and not in the table's order.

Genes (6): PTPRC, CD14, CD274, CEACAM8, MME, CD33
Column: 40364_2023_Article_475.nxml--Phenotype
Caption: mainly includes chemotherapy, targeted therapy, and immunotherapy. As early as the beginning of the **2**  Summary of clinical trials targeting MDSCs in hematological malignancyPI3KPDE5/STAT3CD33TRAIL-R2S100A9CD38CTLA-4, PD-1BCR-ABLHDACLXRNOX2

Genes (9): CD38, S100A9, CD33, TNFRSF10B, HDAC9, PDE5A, CYBB, ABL1, STAT3
Column: 40364_2023_Article_475.nxml--Target

Paper: PMC10049909
